Gene lists read by software from the paper's tables and supplementary files (Rummagene). Names were converted to human gene symbols, whatever the organism studied; row order is not kept.

Genes (828): AAK1 AASDH ABCA4 ABCC9 ABCD3 ABLIM1 ACACA ACKR5 ACSS3 ACTR6 ADAMTS20 ADAMTS3 ADCY3 ADGRA3 ADGRF3 ADGRL3 AFM AFP AGAP2 AGL AIMP1 ALB ALG14 ALK ALPK1 AMBN AMDHD1 AMIGO2 AMPD2 AMTN ANAPC4 ANK2 ANKRD17 ANKRD52 ANKS1A ANKS1B ANO4 ANTXR1 ANXA4 AP1AR APAF1 APBB2 APLF APOF APP AQP2 AQP5 AQP6 ARF3 ARHGAP25 ARHGAP29 ARHGAP9 ARHGEF10 ARHGEF25 ARHGEF38 ARID2 ARL1 ARL9 ARMC12 ARSJ ASAP2 ASB8 ASCL1 ASIC1 ASIC2 ASXL2 ATF1 ATP10D ATP23 ATP5F1B ATP8A1 ATRNL1 AVIL AVPR1A B4GALNT1 BABAM2 BAIAP2 BARHL2 BAZ2A BCAR3 BCDIN3D BDP1 BEND4 BEST1 BLOC1S1 BLTP3A BLTP3B BMPR1B BOD1L1 BRDT BRPF3 BTBD8 BTBD9 BTN3A3 C1QL4 CABS1 CACNA2D3 CACNB3 CACUL1 CAMK2D CAMTA1 CAND1 CAPN14 CASP6 CATSPERG CCDC149 CCDC158 CCDC167 CCDC172 CCDC18 CCDC184 CCDC38 CCL2 CCL28 CCNG2 CCNP CCNT1 CCSER1 CD38 CD63 CD74 CDC7 CDK17 CDK2 CDK4 CDKL2 CDKN1A CEACAM1 CEACAM20 CENPC CEP135 CERS5 CFAP43 CFI CHIC2 CHRNA9 CIB4 CLN8 CLOCK CLPS CLPSL2 CMTR1 CNGA1 CNN3 CNPY2 COL25A1 COL2A1 COMMD8 COQ10A COQ8B CORIN COX14 COX18 COX7A2L COX7B2 COXFA4L2 CPNE5 CPSF7 CS CSAD CSN1S1 CSN2 CSN3 CSNK1A1 CSRNP2 CTNNA2 CWH43 CXCL8 CXXC4 CYB561A3 CYP2U1 DAGLA DBT DBX2 DCAF16 DCAF8 DCK DCTN2 DCUN1D1 DCUN1D4 DDB1 DDIT3 DDN DDX23 DEF6 DENND10 DGAT1 DGKA DHH DHX15 DIP2B DIPK1A DKK2 DNAH8 DNAJC14 DNAJC22 DNTTIP2 DOCK1 DOCK11 DPYD DPYSL5 DR1 DRAM1 DRC2 DST DTHD1 DTNB DTX3 DYRK2 EEA1 EEF1AKMT3 EFR3B EGF EGLN2 EHBP1 EIF3A ELK3 ELOVL6 EML2 EMX2 ENAM ENDOU ENO4 ENPEP EPHA5 EPHX4 ERBB3 ESYT1 ETNPPL ETV6 EVI5 EXOC1 EXOC1L EXOC6 F3 FADS1 FADS2 FADS3 FAIM2 FAM114A1 FAM13A FAM184B FAM186A FAM186B FAM204A FAM241A FANCE FAXDC2 FDCSP FEN1 FGD2 FGFBP3 FGL1 FHIP2A FIP1L1 FKBP11 FKBP5 FMNL3 FNBP1L FOSL2 FRAS1 FRRS1 FRS2 FRYL FSHR FTH1 GABRA2 GABRA4 GABRB1 GABRG1 GALM GALNT14 GALNT4 GAR1 GARIN6 GAS2L3 GBA3 GBP4 GBP6 GCKR GCLM GDF11 GEMIN4 GFI1 GFRA1 GIMD1 GLI1 GLMN GLO1 GLOD4 GLP1R GLS2 GNMT GNPDA2 GNPTAB GNRHR GNS GPD1 GPRIN3 GRID2 GRIK2 GRIP1 GRK5 GRM4 GRSF1 GRXCR1 GSTCD GSTO2 GSX2 GTF2B GTF3C2 GUF1 GXYLT1 H1-7 HADH HADHA HAL HAS1 HDAC7 HEATR6 HELB HERC3 HERC5 HERC6 HFE HFM1 HIGD1C HMGA1 HMGA2 HNRNPD HNRNPDL HOPX HSD17B6 HSPA12A HTR7 IBSP IFT172 IGF1 IGFBP7 IKBIP IKZF4 IL1RAPL2 IL23A INCENP INHBC INHBE INTS12 IRAK3 IRAK4 ITSN2 JCHAIN KANSL2 KAZN KCNH3 KCNIP4 KCNK16 KCNK17 KCNK18 KCNK5 KCNN4 KCTD20 KCTD8 KDM4B KDR KIF3C KIF5A KIF6 KIT KLB KLC4 KLF3 KLHL29 KLHL5 KLHL8 KMT2B KMT2D KRTDAP LALBA LAP3 LARGE1 LARP4 LARP7 LCLAT1 LCORL LEF1 LEMD3 LEP LETMD1 LGI2 LIMA1 LIMCH1 LIN7A LIPJ LLPH LMBR1L LNX1 LRFN2 LRIG3 LRIT3 LRP1 LRRC10B LRRC39 LRRC66 LRRC75A LRRC8B LRRC8C LRRC8D LRRK2 LTA4H MAP4K4 MAPK13 MAPK14 MBD6 MBOAT7 MCUB MDGA1 MED28 MEIS1 MEPE METTL1 MGP MIP MIPOL1 MKS1 MMP19 MMRN1 MOB1B MON2 MRM3 MRPL4 MSI2 MSRB3 MTCH1 MTF2 MTMR3 MTREX MTUS1 MUC19 MUC7 MXD1 MYBPC1 MYH10 MYL6 MYL6B MYO1A MYRF MYRFL N4BP2 NAAA NAB2 NABP2 NACA NANOS1 NAP1L5 NCAPG NCK2 NCKAP5L NCOA1 NDST3 NDST4 NEDD1 NELL2 NEMP1 NEUROG2 NFIB NFXL1 NIPAL1 NIPAL4 NLRP9 NMU NOA1 NOC3L NPAS3 NPFFR2 NPNT NR1H4 NRBP1 NRXN3 NSUN7 NTN4 NUDT3 NUP37 NWD2 NXN NXPH4 OCIAD1 OCIAD2 ODAD4 ODAM OR10A7 OR10AD1 OR10P1 OR2AP1 OR6C1 OR6C2 OR6C3 OR6C4 OR6C68 OR6C75 OR6C76 OR8S1 OR9K2 ORMDL2 OS9 OSTC OTOF OTUD6B PA2G4 PACRGL PACSIN1 PAH PAICS PALMD PAPSS1 PAQR3 PARPBP PCDH7 PCED1B PDCL2 PDE1B PDGFRA PDLIM5 PDS5A PDZD8 PFKM PGA5 PGM2 PHOX2B PHTF2 PI16 PI4K2B PIGY PIM1 PIP4K2C PITX2 PKD2 PKHD1 PKN2 PLA2G12A PLB1 PLEK PLEKHG7 PLPPR4 PLPPR5 PMCH PMEL PNLIP PNLIPRP2 PNLIPRP3 PNMA8B PNPLA1 POC1B POLR2B POLR3B POU6F1 PPA2 PPARD PPARGC1A PPAT PPIL1 PPM1H PPM1K PPP1R13L PPP3CA PPP6R1 PRDX3 PRIM1 PRKAG1 PRKCE PRLHR PRPF40B PRPH PTBP2 PTGES3 PTPRR PUS7L PXT1 PYM1 PYURF R3HDM2 RAB10 RAB11FIP2 RAB34 RAB3IL1 RAB44 RAB5B RABAC1 RACGAP1 RAPGEF3 RASGRP4 RASL11B RASSF3 RASSF6 RBKS RBM22 RBM47 RBMS2 RBPJ RDH16 RDH5 RELL1 REST RFC1 RHBDF2 RHEBL1 RHOH RIC8B RND1 RNF41 RNF8 ROBO1 ROBO2 RPAP3 RPL10A RPL23A RPL34 RPL5 RPL9 RPS10 RPS26 RPS4Y1 RRH RTCA RUFY3 RWDD3 RXYLT1 SAP30L SARNP SASS6 SAXO4 SAYSD1 SCAF11 SCFD2 SCN8A SCUBE3 SCYL2 SDHAF2 SDR9C7 SEC24B SEC24D SEL1L3 SELENOI SENP1 SEPSECS SETDB1 SFXN4 SGCB SGMS2 SH3PXD2A SHISA3 SHMT2 SLAIN2 SLC10A4 SLC11A2 SLC16A7 SLC17A8 SLC18A2 SLC25A21 SLC25A3 SLC26A8 SLC2A13 SLC30A7 SLC30A9 SLC34A2 SLC35A3 SLC35F6 SLC38A1 SLC38A2 SLC38A4 SLC39A5 SLC44A3 SLC48A1 SLC4A4 SLC5A8 SLC71A1 SLC8A1 SLIT2 SMARCC2 SMARCD1 SMIM14 SMIM20 SNCA SNRPC SNRPF SNX7 SOD3 SORCS3 SPATA18 SPATS2 SPDEF SPECC1 SPIC SPINK2 SPMAP2L SPMIP11 SPP1 SPRYD4 SPTBN4 SRD5A3 SRGAP1 SRP72 SRPK1 SRSF3 STAB2 STAC3 STAP1 STAT2 STAT6 STATH STIM2 STK38 STPG2 SULT1B1 SULT1E1 SUN2 SUOX SWT1 SYCP3 SYN3 SYT7 TAC3 TAF11 TAFA2 TARS2 TBC1D1 TBC1D19 TBC1D22B TBC1D30 TBCK TBK1 TCP11 TEAD3 TEC TECRL TESPA1 TET2 TFCP2 TG TGFBR3 TIFA TIGD2 TIMELESS TKFC TLCD1 TLR10 TLR6 TMBIM4 TMBIM6 TMED5 TMEM106C TMEM117 TMEM138 TMEM156 TMEM165 TMEM216 TMEM217 TMEM258 TMEM33 TMPO TMPRSS11A TMPRSS11D TMPRSS11E TMPRSS11F TMPRSS12 TMT1A TMT1B TRAF3IP2 TRAF4 TRAM1L1 TRAPPC9 TRERF1 TRIO TRMT13 TROAP TRPV2 TRUB1 TSFM TSPAN31 TUBA1A TUBA1B TUBA1C TULP1 TWF1 TXK TXN2 UBA6 UBB UBE2K UCHL1 UGDH UGT2A1 UGT2B10 UGT8 USP46 USP49 UTP20 UTP3 VAX1 VDR VIT VPS13B VRK3 VWCE WASHC3 WASHC4 WDR19 WIF1 WNT1 WNT10B WWOX XPOT YIPF7 YTHDC1 YTHDF3 ZAR1 ZBTB39 ZC3H10 ZCCHC4 ZFAND3 ZGRF1 ZNF233 ZNF285 ZNF326 ZNF541 ZNF641 ZNF644 ZNHIT3 ZSCAN9
Column: mmc10.xlsx-ST11-Table_S11_List_of_genes_overlapping_QTL_for_all_four_dairy_cattle_milk_traits_Related_to_Figure_2

Genes (1934): A1BG AACS AAMDC ABCA7 ABCD1 ABHD11 ABHD5 ABI3BP ABTB2 ACAA1 ACAA2 ACADM ACCS ACE ACLY ACO1 ACOT1 ACOT2 ACOX3 ACP5 ACP6 ACSF3 ACSL1 ACSL3 ACSS2 ACTG1 ACTR2 ACTR8 ACVR1 ADA2 ADAM15 ADAM28 ADAT1 ADCY5 ADGRE2 ADH5 ADHFE1 ADI1 ADIPOR1 ADPRM ADSL ADSS2 AEN AFAP1 AFAP1L2 AFDN AFF1 AGA AGAP9 AGFG1 AGPS AHI1 AHRR AIF1L AK3 AK4 AKAP13 AKAP19 AKAP3 AKR1A1 AKR1C1 AKR1C3 AKR1E2 ALDH16A1 ALDH18A1 ALDH1A1 ALDH1L1 ALDH3A2 ALDH4A1 ALDH5A1 ALDH6A1 ALDH7A1 ALDH9A1 ALOX5 ALPL AMACR AMFR AMIGO1 AMY2B ANAPC13 ANGPTL1 ANKEF1 ANKRD17 ANKRD27 ANKRD36B ANKRD40 ANKRD42 ANKRD50 ANKRD65 ANKRD9 ANO10 ANPEP ANTXR2 ANXA1 ANXA11 ANXA2 ANXA3 ANXA5 ANXA6 AP1B1 AP1G1 AP2A1 AP2A2 AP2M1 AP2S1 AP3D1 AP3M1 AP3S2 APBB2 APCDD1 APIP APMAP APOBEC3C APOC1 APOC2 APOE APOL4 APOOL APPL2 APRT AQP3 ARAP2 ARC ARF3 ARFGAP3 ARG2 ARHGAP1 ARHGAP29 ARHGAP31 ARHGAP32 ARHGAP45 ARHGEF19 ARHGEF26 ARHGEF37 ARHGEF5 ARHGEF7 ARL15 ARL16 ARL6IP5 ARPIN ARPP19 ARRDC4 ARSA AS3MT ASAH1 ASAH2B ASAP3 ASB1 ASCC2 ASCC3 ASL ASNSD1 ASRGL1 ATAD3C ATF4 ATF7IP2 ATG10 ATIC ATM ATP13A2 ATP13A3 ATP1B2 ATP2B4 ATP5IF1 ATP6V0E2 ATP6V1C1 ATP6V1D ATP6V1E1 ATPAF2 ATR ATXN3 AVEN AVIL AZGP1 AZIN1 B2M B4GALT4 BACH1 BACH2 BAG3 BAIAP2 BAIAP3 BAK1 BATF3 BAZ2B BBS10 BBS2 BCKDHA BCL2L13 BCR BDH2 BDP1 BEX2 BEX4 BEX5 BHLHE40 BICDL1 BIN1 BIRC3 BKGD BLTP1 BLTP2 BLTP3A BOK BORCS7 BPNT1 BRD3 BRK1 BRME1 BSCL2 BSG BSPRY BST2 BTG3 BTN3A1 BTN3A2 C12orf75 C1QL3 C1QTNF1 C1QTNF6 C1RL C1orf115 C1orf50 C21orf91 C2CD5 C2orf15 C3 C4A C4B C4orf33 C9orf43 CA2 CAB39 CAB39L CACFD1 CACUL1 CADM1 CALCOCO2 CALD1 CALM1 CAMK2D CANX CAP1 CAPG CAPN1 CAPN2 CAPRIN1 CARD8 CARNMT1 CASP7 CAST CAT CBLN3 CBR1 CBR3 CBR4 CBS CBX6 CC2D1A CCDC163 CCDC174 CCDC180 CCDC200 CCDC25 CCDC32 CCDC50 CCDC6 CCDC69 CCDC7 CCDC82 CCDC88B CCDC90B CCDC91 CCDC93 CCM2 CCNDBP1 CCNT2 CCT3 CCT6B CCT8 CCZ1 CCZ1B CD14 CD151 CD164 CD24 CD27 CD36 CD37 CD46 CD68 CDADC1 CDC25B CDC42BPA CDC42EP3 CDC42EP4 CDC7 CDCP1 CDK10 CDK11A CDK18 CDK2AP1 CDK5RAP2 CDK7 CDYL CDYL2 CEBPZOS CELF2 CELSR2 CENPM CENPP CENPQ CENPU CEP170B CEP192 CEP20 CEP41 CEP57 CEP63 CEP68 CEP85L CERCAM CFAP410 CFDP1 CFL2 CGREF1 CHAF1A CHCHD2 CHD7 CHI3L1 CHLSN CHML CHMP2B CHMP3 CHMP4A CHMP4B CHMP4C CHP1 CHPT1 CHURC1 CIB1 CISD1 CISD2 CKAP2 CKB CLBA1 CLDN1 CLDN23 CLHC1 CLIC4 CLIC6 CLK4 CLOCK CLSTN1 CLTCL1 CLU CMBL CMPK1 CMTR1 CMTR2 CNDP2 CNIH4 CNKSR1 CNN2 CNNM4 CNOT1 CNTFR COA6 COG4 COG5 COL4A1 COL4A4 COL5A2 COL6A1 COMT COPG2 COPZ2 COX14 COX7A1 COX7A2L COXFA4 CPD CPLX1 CPM CPNE1 CPS1 CPSF1 CPSF2 CRACR2B CRAT CRCP CREBBP CREG1 CROCC CRYZ CSE1L CSF1 CSTB CSTF2T CTDSPL CTNNA1 CTNNAL1 CTNS CTSB CTSC CTSH CTSS CTTN CUL1 CUL7 CWF19L1 CWF19L2 CXCL16 CXCL2 CYB5A CYB5B CYB5R2 CYB5R3 CYP27B1 CYP2J2 CYP4V2 CYTH2 DAB2IP DAG1 DAZAP2 DBI DBNDD1 DBNDD2 DCAF11 DCP1B DCPH1 DCTN5 DDRGK1 DDT DDX1 DDX11 DDX42 DDX55 DDX60L DEMA1 DENND10 DENND1B DENND3 DHCR24 DHCR7 DHFR DHFR2 DHRS1 DHRS4 DHX8 DIP2B DIPK1B DIS3L DLG5 DMTN DMXL2 DNAAF9 DNAJA3 DNAJA4 DNAJB2 DNAJB6 DNAJC15 DNAJC21 DNAJC25 DNLZ DNM1 DNMBP DOCK1 DOCK5 DOCK7 DOCK8 DOCK9 DOK4 DOP1A DOP1B DPH3 DPP3 DPYD DPYSL2 DPYSL3 DPYSL4 DR1 DRAM2 DRC10 DRC8 DSC2 DSE DSTN DSTYK DTX4 DUS3L DUSP4 DUSP5 DYNC1I2 DYNLT1 DZIP1L EARS2 ECH1 ECHDC1 ECHDC3 EDEM3 EEF1AKMT2 EEF1AKMT3 EEF1D EFCAB13 EFEMP1 EFHB EFHD1 EFNA5 EFR3A EGLN3 EHHADH EIF1AD EIF2AK1 EIF2AK4 EIF3B EIF3C EIF3CL EIF4E3 EIF4EBP2 EIF5A ELMO3 ELOVL7 ELP3 ELP5 ELP6 EMC2 EME2 EML4 EMP1 ENO1 ENOSF1 ENPP5 ENTR1 EP400 EPHA1 EPHX2 EPRS1 EPS8L2 EPSTI1 ERAP1 ERAP2 ERC1 ERCC2 ERGIC3 ERI1 ERICH1 ERO1B ERV3-1 EVI5 EXOSC4 EXOSC5 EXOSC6 EZR FADS1 FAH FAHD1 FAM107A FAM107B FAM117A FAM120B FAM149A FAM149B1 FAM161B FAM162A FAM174A FAM177A1 FAM20A FAM20C FAM222A FAM234B FAM241A FAM3C FAM43A FAM53C FAM89A FAM90A1 FANCA FAR2 FARP2 FARSA FBH1 FBLN5 FBXO10 FBXO2 FBXO32 FBXW7 FBXW8 FDFT1 FDX1 FERMT2 FEZ2 FGD4 FGFRL1 FGGY FHOD1 FLYWCH1 FMNL2 FMNL3 FMO5 FN3K FN3KRP FNIP2 FOXJ3 FOXN2 FOXO3 FOXP1 FOXRED1 FOXRED2 FPGT FRA10AC1 FRMD4A FSTL1 FTH1 FTSJ3 FUCA1 FUT2 FYCO1 GAA GAB2 GALC GALM GALNS GALNT1 GALNT3 GALNT4 GALNT7 GALT GAPDH GAS7 GATC GATD3 GATM GBP3 GCFC2 GCLM GDI2 GEMIN8 GET1 GFUS GGA2 GGACT GGT1 GGT7 GGTA1 GIT1 GJB5 GLB1L GLIPR2 GLS GLUD1 GNA12 GNA15 GNL2 GNL3 GNMT GNPNAT1 GNPTAB GOLGA4 GOLGA6L9 GOLGA8A GOLM1 GPAM GPAT2 GPATCH1 GPBP1 GPC1 GPNMB GPR108 GPR155 GPR183 GPRC5B GPRC5C GPT GPX1 GPX3 GPX7 GRAMD1A GRAMD2B GRHPR GRK4 GSAP GSDMD GSDME GSR GSS GSTA4 GSTM1 GSTM2 GSTM3 GSTM4 GSTO2 GSTP1 GSTZ1 GTF2E1 GTF2F1 GTF2H1 GTF2H2C GTF2IRD2 GTF3A GUCY1A1 H2AC6 H2AZ2 H3-3A H3C6 H4C8 HACD3 HADHB HAGHL HAUS4 HDAC7 HDGF HDLBP HEATR4 HEATR6 HEBP1 HELB HEPH HGD HIBADH HIBCH HIF1A HIF3A HINT1 HIP1R HIPK2 HLA-A HLA-B HLA-C HLA-DPA1 HLA-DPB1 HLA-DQA1 HLA-DRA HLA-DRB1 HLA-DRB5 HMGB3 HMGXB3 HOOK1 HP HPGD HPRT1 HPS1 HSD17B12 HSD3B7 HSPA4 HSPA8 HSPB8 HTATIP2 HUS1 HYAL3 HYCC1 ICE2 IDH1 IDH2 IFI35 IFIT5 IFT122 IFT57 IFT88 IGFBP2 IGFBP3 IGHMBP2 IKBIP IL1R1 IL1RN IL32 IL7R ILRUN IMMT INCENP INKA1 INPP5B INPP5F INSR INTS1 IPO8 IQCB1 IRAK1BP1 IRAK4 IRF5 IRF7 ISCU ITGA2 ITGA6 ITGAE ITGB3BP ITIH4 ITM2A ITPKB ITPKC ITPR2 ITPR3 IVD IVNS1ABP JAG1 JAK2 JUP KALRN KANSL2 KAT2B KATNIP KCNC4 KCNK6 KCNN4 KCTD12 KCTD20 KDELR2 KDELR3 KDM1A KHNYN KIF13A KIF16B KIF1C KIF20B KIF2A KIF5B KIZ KLF5 KLHL25 KLHL42 KLHL8 KLRK1 KNSTRN KRABD2 KRI1 KRR1 KRT10 KRT15 KRT5 KRT6A KRT6B KRT7 KTN1 KYAT3 L2HGDH LAMB3 LAMC1 LAMP2 LAP3 LAPTM4B LARS1 LCMT2 LDAF1 LDAH LDHA LDHB LDHD LFNG LGALS3 LGALS9 LGALSL LGMN LIMK1 LIMS1 LIPA LIPT1 LIPT2 LLGL1 LLGL2 LMAN1 LMTK1 LNPEP LOC122539214 LONP1 LONP2 LOX LOXL4 LPGAT1 LPIN1 LPL LRCH4 LRG1 LRPAP1 LRPPRC LRRC2 LRRC20 LRRC23 LRRC37A LRRC37A2 LRRCC1 LRRFIP1 LRRN2 LSS LTA4H LTBP3 LTBP4 LTBR LTF LUC7L3 LXN LY6D LY6E LY75 LYNX1 LYPD3 LYRM2 LYSMD2 LYSMD3 LYSMD4 LYZ MADD MAN1A1 MAN1A2 MAN2B1 MAN2B2 MANBA MANSC1 MAP2K1 MAP3K13 MAPDA MAPK1 MAPK13 MAPK8IP2 MAPK9 MAPRE1 MARCHF8 MARCO MARVELD1 MAST2 MATN2 MAX MCAM MCC MCCC2 MCF2L MCFD2 MCM3AP MCM9 MCTP1 MCU MDGA1 MDN1 ME3 MED15 MED21 MED4 MEGF9 MERTK MESP1 MEST METTL15 METTL27 MFF MFHAS1 MFN1 MFN2 MFSD6 MGME1 MGMT MGST3 MIA2 MIB1 MICAL2 MICALL2 MICU1 MIER1 MIIP MILR1 MIMS2 MINDY4 MISP3 MITD1 MKNK1 MKNK2 MLPH MLST8 MLXIP MMAA MMAB MMP17 MMP2 MMP24OS MOCS1 MOSPD2 MOXD1 MPHOSPH6 MPP1 MPZL1 MRC1 MROH6 MROH7 MRPL19 MRPL21 MRPL32 MRPL34 MRPL41 MRPL42 MRPL43 MRPL54 MRPS33 MRPS34 MRPS7 MRS2 MSANTD3 MSH3 MSH6 MT1E MTAP MTARC1 MTG1 MTG2 MTHFS MTHFSD MTMR10 MTMR12 MTMR6 MTPN MTRF1L MTUS1 MTX3 MUC1 MUC7 MUSTN1 MVD MX1 MXRA7 MYH14 MYH9 MYL12B MYO1C MYO1D MYO1E MYO5A MYO5C MYO9B MYOF MYORG MZF1 MZT2A N4BP2 NAA20 NAB1 NABP1 NADSYN1 NAP1L4 NAPB NAPEPLD NAPRT NATD1 NBAS NBDY NBEA NBN NBPF10 NBPF12 NBPF14 NBPF15 NBPF26 NBPF3 NBPF8 NCCRP1 NCF4 NCLN NCOA1 NDFIP1 NDRG1 NDUFA10 NDUFA6 NDUFAF1 NDUFAF8 NDUFB10 NDUFS5 NDUFV3 NEDD9 NEIL2 NEK11 NEK6 NEK7 NEK8 NELFB NFATC1 NFE2L1 NFRKB NFX1 NFXL1 NIBAN2 NIPA1 NIPAL2 NIPSNAP1 NIPSNAP2 NLRC5 NLRP1 NME2 NME6 NMNAT3 NMRK1 NNT NOM1 NOMO3 NOPCHAP1 NOTCH2NLA NOXA1 NPDC1 NPIPB13 NPIPB2 NPNT NQO2 NRAS NRBP1 NRCAM NSA2 NSUN2 NSUN4 NT5C2 NT5C3B NT5DC2 NT5DC3 NTN4 NTPCR NUCB2 NUDCD1 NUDCD3 NUDT12 NUDT14 NUDT18 NUDT2 NUP43 OAT OCEL1 OCIAD2 ODC1 OLAH OPA1 OPLAH ORAI1 ORMDL1 ORMDL3 OS9 OSBPL10 OSBPL3 OSBPL5 OSGEP OXR1 P2RX4 P2RY11 P2RY6 P4HA2 PAAF1 PABPC4 PACC1 PAIP1 PAK2 PALS2 PAM PANX1 PAPOLG PAPSS1 PAPSS2 PARK7 PARP12 PARP4 PARP9 PATJ PAX8 PBLD PBX3 PCNX4 PCSK7 PCTP PCYOX1 PDCD11 PDE8A PDGFRA PDHB PDHX PDIA6 PDK3 PDLIM5 PDPK1 PDXDC1 PDXK PEG10 PELI1 PERM1 PERP PEX11A PEX5 PEX6 PFKP PFN2 PGAP3 PGAP6 PGCKA1 PGGHG PGM1 PHC1 PHLDA1 PHLDB3 PHPT1 PHTF2 PHYH PHYHD1 PIBF1 PICALM PIEZO1 PIGG PIGN PIGP PIGX PIKFYVE PILRA PILRB PIR PISD PITPNM3 PITRM1 PIWIL2 PKD2 PKIB PKP4 PLA2G12A PLA2G4A PLA2G4C PLAAT3 PLCG2 PLCL1 PLCL2 PLD1 PLEC PLEKHA2 PLEKHB1 PLEKHH1 PLGRKT PLIN3 PLK3 PLOD2 PLS1 PLXNA1 PMM2 PNKD PNMA8A PNMA8B PNO1 PNP PNRC2 POFUT3 POLE3 POLI POLR1A POLR1D POLR1E POLR1H POLR2I POLR2J POLR2J2 POMC POMZP3 PPA1 PPA2 PPARGC1B PPIA PPIL1 PPIL3 PPL PPM1K PPP1R12B PPP1R14B PPP1R1A PPP1R1B PPP1R2 PPP1R21 PPP1R3B PPP2R5B PPP3CA PPP3R1 PPP5C PPT1 PRDX3 PRDX6 PRKAB1 PRKAR1A PRKAR1B PRKAR2B PRKD2 PRMT6 PRMT7 PRPF6 PRR13 PRR4 PRR5L PRR7 PRSS8 PRXL2A PSAP PSCA PSD3 PSMA4 PSMB3 PSMC1 PSMD5 PSME2 PSRC1 PTCD3 PTGES PTGR1 PTGR3 PTK6 PTP4A1 PTPDC1 PTPN18 PTTG1IP PUM3 PUS7L PWP2 PWWP2A PXDN PYGB PYGL PYROXD1 PYROXD2 QDPR QPRT QRSL1 RAB11A RAB11FIP2 RAB11FIP4 RAB15 RAB18 RAB27A RAB29 RAB2A RAB36 RAB38 RAB3GAP2 RAB3IP RAB5A RAB6B RABEP1 RABL3 RALB RANGAP1 RAP1GAP2 RAPGEF2 RAPGEF3 RASD1 RASGRP3 RASIP1 RASL12 RASSF2 RASSF4 RBL2 RBM18 RBM23 RBM27 RBM47 RBM6 RBMS1 RBMS2 RBP1 RCAN2 RCC1L RCHY1 RCSD1 REEP5 RELT RERE RETSAT REV1 REX1BD REXO2 REXO4 RFFL RFLNB RFT1 RFTN2 RGPD8 RGS14 RHOQ RHOU RIC8A RIF1 RIOK1 RMND1 RNASE4 RNASEH2B RNASEK RNASEL RNF10 RNF144B RNF187 RNF19A RNF213 RNF24 RNH1 ROBO3 RORA RPA2 RPA3 RPL10A RPL12 RPL13 RPL14 RPL27 RPL36 RPL36AL RPL7A RPL8 RPL9 RPN1 RPP25 RPRD1A RPS10 RPS14 RPS2 RPS23 RPS24 RPS26 RPS27L RPS28 RPS3A RPS4X RPS5 RPS6 RPS6KB2 RPS8 RPSA RRAGA RRM1 RRP12 RRP15 RRP7A RRP8 RSPH3 RSU1 RTEL1 RTL8A RTL8C RTN1 RTN4 RYK S100A1 S100A13 S100A6 S100A9 S100B SASS6 SAT1 SATB1 SAXO6 SCAMP3 SCAMP5 SCAPER SCARA3 SCARB2 SCFD1 SCNN1D SCRIB SCRN2 SDC1 SDC2 SEC14L1 SEC24B SEC61G SELENOM SELENOP SELENOW SEPHS1 SEPTIN10 SEPTIN2 SEPTIN8 SERGEF SERHL2 SERINC2 SERINC5 SERP1 SERPINA5 SERPINE2 SESN1 SESTD1 SETD3 SETD9 SF3B2 SFMBT1 SFTPA2 SFXN2 SFXN3 SGCB SGPP2 SGSM2 SH2D3A SH2D4A SH3BGR SH3BGRL2 SH3BGRL3 SH3BP2 SH3D19 SH3GLB1 SH3GLB2 SH3PXD2A SH3YL1 SHC2 SHISA4 SHMT1 SHPK SHTN1 SIL1 SIPA1 SIPA1L2 SIRAL2 SIRPA SIRPB1 SLC1A2 SLC20A1 SLC23A1 SLC24A3 SLC25A4 SLC25A43 SLC26A1 SLC26A2 SLC2A9 SLC30A9 SLC35B3 SLC35E2B SLC35H1 SLC36A1 SLC37A1 SLC41A1 SLC44A2 SLC45A3 SLC46A3 SLC48A1 SLC60A2 SLC71A2 SLC7A2 SLC9A1 SLC9A5 SLC9A7 SLC9A9 SLFN11 SLFN13 SLFN5 SMAD9 SMARCA4 SMARCB1 SMARCE1 SMC4 SMC6 SMCR8 SMG9 SMIM1 SMIM10L1 SMIM19 SMIM20 SMIM30 SMOC1 SMYD4 SNAP29 SNAPC5 SNCG SNORC SNRNP25 SNRNP27 SNTB2 SNUPN SNX11 SNX16 SNX19 SNX30 SNX5 SNX7 SOCS5 SORBS1 SORBS2 SORL1 SOWAHC SOX18 SP1 SP110 SPAG1 SPAG7 SPARCL1 SPATA20 SPATA6L SPATA7 SPATC1L SPECC1 SPEN SPG21 SPINT1 SPIRE1 SPIRE2 SPNS2 SPP1 SPPL2A SPRYD4 SPSB2 SPTBN5 SPTSSA SPTY2D1 SRA1 SRC SRD5A1 SRD5A3 SREK1IP1 SRGAP3 SRI SRP14 SRP54 SRP72 SRPRB SRR SRSF4 SSR1 ST13 ST6GAL1 ST7L STAP2 STARD10 STAT3 STC1 STEAP3 STEAP4 STEEP1 STIM1 STIM2 STIMATE STK10 STK17B STK32C STK39 STK4 STMP1 STOM STRN STS STX2 STX7 STXBP2 STYXL1 SUCO SULF2 SULT1A1 SUMF2 SURF1 SURF2 SURF6 SUSD2 SVIP SWAP70 SWT1 SYNE1 SYNE3 SYNGR2 SYNJ2 SYNM SYNRG SYS1 SYTL2 TACC1 TACC2 TACR2 TACSTD2 TADA2B TAF1B TAF4B TAF9B TAPBPL TARS1 TATDN2 TAX1BP1 TAX1BP3 TBC1D25 TBC1D2B TBC1D5 TBC1D9B TBCD TBCK TBKBP1 TC2N TCEA3 TCEAL8 TCEANC TCF7 TCP11L1 TDRD3 TDRKH TECPR2 TECR TEN1 TENT2 TEP1 TEPSIN TES TF TFCP2L1 TG TGFBR3 TGOLN2 THBS2 THBS3 THEM4 THEM6 THNSL2 THUMPD1 TIGD5 TIMM10 TK2 TLCD3A TLCD4 TLE2 TLR2 TLR4 TLR6 TM9SF2 TMBIM4 TMED8 TMEM106B TMEM132A TMEM164 TMEM165 TMEM176A TMEM176B TMEM18 TMEM182 TMEM220 TMEM229B TMEM230 TMEM245 TMEM255B TMEM45A TMEM63A TMEM87B TMEM9 TMEM97 TMOD3 TMSB10 TMSB4X TMX4 TNC TNFRSF14 TNFSF13 TNIP1 TNIP2 TNKS2 TNRC18 TOMM20 TOMM7 TOP1MT TOP2B TOR1B TP53I11 TPBG TPCN1 TPD52 TPD52L1 TPGS2 TPMT TPRKB TRAF5 TRAPPC12 TRAPPC2 TRAPPC4 TRIM16 TRIM22 TRIM27 TRIM37 TRIM38 TRIM4 TRIM6 TRIM62 TRIM63 TRIM66 TRIO TRIOBP TRIP4 TRIP6 TRIT1 TRMT2A TRMT61B TRPC4AP TRPM4 TRPS1 TRPV3 TSC2 TSEN15 TSGA10 TSPAN13 TSPAN14 TSPAN15 TSPAN9 TSPYL1 TSPYL5 TSTD1 TTC12 TTC3 TTC38 TTC39C TTYH2 TUBA1A TUBB6 TUFT1 TULP4 TXNDC16 TXNDC17 TYW1 TYW1B UBALD2 UBC UBE2E2 UBE2F UBE2Q1 UBXN2B UBXN6 UCP2 UHMK1 ULK4 UMAD1 UPF3A UPK3BL1 UQCC2 UQCC3 UQCRFS1 URB1 USP11 USP40 USP45 USP48 USP53 UVSSA VAMP8 VAPB VCAM1 VCP VIPR1 VIRMA VMA21 VOPP1 VPS11 VPS36 VPS53 VSIG10L VSIG4 VTI1B VWA5A VXN WARS1 WARS2 WASHC2A WASHC2C WASHC3 WBP2 WDR1 WDR18 WDR45 WDR47 WDR55 WDR6 WDR86 WDSUB1 WFDC3 WWTR1 XAB2 XBP1 XIAP XRCC1 XRCC2 XRRA1 XXYLT1 YBEY YBX3 YDJC YES1 YJU2 YKT6 YTHDC2 YWHAB YWHAG YWHAZ ZBTB24 ZBTB4 ZC3H7B ZCCHC2 ZCWPW1 ZDHHC13 ZDHHC2 ZDHHC4 ZDHHC6 ZDHHC7 ZFAND2A ZFAT ZFYVE19 ZG16B ZMIZ2 ZMYND12 ZNF124 ZNF132 ZNF165 ZNF181 ZNF213 ZNF248 ZNF266 ZNF268 ZNF284 ZNF286A ZNF333 ZNF34 ZNF37A ZNF382 ZNF429 ZNF436 ZNF440 ZNF443 ZNF467 ZNF470 ZNF471 ZNF480 ZNF493 ZNF501 ZNF507 ZNF514 ZNF516 ZNF528 ZNF562 ZNF611 ZNF641 ZNF66 ZNF664 ZNF677 ZNF680 ZNF696 ZNF708 ZNF714 ZNF718 ZNF737 ZNF778 ZNF8 ZNF84 ZNF880 ZNF91 ZNG1A ZP3 ZSCAN29 ZSWIM5 ZSWIM7
Column: mmc11.xlsx-ST12-Table_S12_Output_of_mash_model_of_milk_and_GTEx_eQTL_effects_Related_to_Figure_2

Genes (293): ACLY ACOX2 ADAM15 ADAM28 ADGRE2 ADIPOR1 ADRA1B ADSL AFAP1L2 AKR1A1 ALDH4A1 AP1B1 AP4B1 APOBEC3C APOC1 APOC2 APOE ARFGAP3 ARHGAP32 ARHGEF35 ARHGEF5 ARL17B ARPIN ASCC2 ATF4 ATG10 ATP6V1D ATR ATXN3 B3GNT3 BHLHE40 BICDL1 BICDL2 BRME1 BST2 BTN3A1 BTN3A2 C1QTNF6 C1orf50 CABCOCO1 CALM1 CAP1 CAPN1 CAPZB CASP7 CBX6 CCDC163 CCDC170 CCDC200 CCDC8 CCDC91 CCT3 CD101 CD81 CDYL2 CENPM CEP170B CEP41 CHI3L1 CHIT1 CHML CHMP2B CIB1 CLBA1 COL4A4 COL6A1 COPG2 CPA5 CPSF2 CREBBP CTTN CYB5R3 CYP24A1 DBI DCPH1 DCSTAMP DHX8 DNAJA3 DOK5 DPP3 DUSP4 DYNC1I2 EFCAB13 EIF1AD EIF4E3 EPS8L2 ERCC2 FAM107A FAR2 FAT4 FBLN5 FBXO32 FHIT FOXJ3 FOXP1 FYCO1 FZD1 GAA GABRP GAPT GATC GIT1 GMPS GPAM GPBP1 GTF2IRD2 H2AC6 H3C6 H4C12 H4C13 H4C6 H4C8 HADHB HDGF HIF3A HLF HPGD HSPA4 HYCC1 IDH2 IFI35 IGFBP2 IL32 INHBB IRF7 ITGA6 ITPK1 JUP KCNS3 KDELR3 KLHL42 KRT15 KRTAP5-1 KYAT3 LAMA3 LEKR1 LGMN LGR6 LIMK1 LMX1B LRRC37A LRRC37A2 LRRC56 LRRN2 LSS LTBP3 LTF LTO1 LYSMD3 MAN1A2 MAST2 MATN3 MCM3AP MFF MISP3 MKNK1 MMP2 MRPL21 MRPL34 MSH3 MTAP MTHFSD MTMR12 MTRF1L MUC1 MUC5B MYO9B N4BP2L1 NBPF10 NBPF12 NBPF26 NCOA1 NDUFA6 NFASC NFRKB NIBAN2 NIPSNAP1 NNT NOTCH2NLA NPNT NRAS NSUN4 NT5C3B NUDT14 NUP43 OCEL1 OR7C1 P2RX4 PAIP1 PBX3 PCTP PDHB PEG10 PGGHG PKD2 PLCL2 PLD1 PLEKHH1 PLEKHS1 PNKD PNMA8A PNMA8B PNO1 POLR2J POLR2J2 POMC PPIL3 PPL PPM1K PPP1R12B PPP1R14C PPP2R5B PPP3R1 PPP5C PPT1 PRKAB1 PRKD2 PSMC1 PTHLH RAB3C RALB RANGAP1 RBPMS RCC1L REX1BD RIMKLA RMND1 RNF10 RNF213 RNH1 RPL12 RPL27 RPL9 RPS23 RRP7A S100B SACK1A SCAMP3 SDC1 SEPTIN8 SERHL2 SETD9 SF3B2 SFTPA2 SH3BGRL2 SHISA4 SIPA1 SIRAL2 SNRNP27 SPATC1L SPP1 SRSF9 ST13 STAT3 STC1 SYNE1 TACC2 TAF4B TARS1 TBCK TC2N TDRD9 TECR TFCP2L1 THBS3 TLR4 TLR6 TMEM229B TMEM230 TMEM9 TNS1 TOMM7 TOX3 TPBG TRIM38 TRIOBP TRIP6 TRPS1 TTC1 TTC38 TTC39C UBE2Q1 UPK3BL1 VTI1B WARS2 YWHAZ ZC3H7B ZDHHC6 ZMYND12 ZNF213 ZNF333 ZNF443 ZNF737
Column: mmc12.xlsx-ST13-Table_S13_Breast_cancer_GWAS_loci_tested_for_colocalization_with_milk_eQTLs_Related_to_Figure_2

Genes (292): ACLY ACOX2 ADAM15 ADAM28 ADGRE2 ADIPOR1 ADRA1B ADSL AFAP1L2 AKR1A1 ALDH4A1 AP1B1 AP4B1 APOBEC3C APOC1 APOC2 APOE ARFGAP3 ARHGAP32 ARHGEF35 ARHGEF5 ARL17B ARPIN ASCC2 ATF4 ATG10 ATP6V1D ATR ATXN3 B3GNT3 BHLHE40 BICDL1 BICDL2 BRME1 BST2 BTN3A1 BTN3A2 C1QTNF6 C1orf50 CABCOCO1 CALM1 CAP1 CAPN1 CAPZB CASP7 CBX6 CCDC163 CCDC170 CCDC200 CCDC8 CCDC91 CCT3 CD101 CD81 CDYL2 CENPM CEP170B CEP41 CHI3L1 CHIT1 CHML CHMP2B CIB1 CLBA1 COL4A4 COL6A1 COPG2 CPA5 CPSF2 CREBBP CTTN CYB5R3 CYP24A1 DBI DCPH1 DCSTAMP DHX8 DNAJA3 DOK5 DPP3 DUSP4 DYNC1I2 EFCAB13 EIF1AD EIF4E3 EPS8L2 ERCC2 FAM107A FAR2 FAT4 FBLN5 FBXO32 FHIT FOXJ3 FOXP1 FYCO1 FZD1 GAA GABRP GAPT GATC GIT1 GMPS GPAM GPBP1 GTF2IRD2 H2AC6 H3C6 H4C12 H4C13 H4C6 H4C8 HADHB HDGF HIF3A HLF HPGD HSPA4 HYCC1 IDH2 IFI35 IGFBP2 IL32 INHBB IRF7 ITGA6 ITPK1 JUP KCNS3 KDELR3 KLHL42 KRT15 KRTAP5-1 KYAT3 LAMA3 LEKR1 LGMN LGR6 LIMK1 LMX1B LRRC37A LRRC37A2 LRRC56 LRRN2 LSS LTBP3 LTF LTO1 LYSMD3 MAN1A2 MAST2 MATN3 MCM3AP MFF MISP3 MKNK1 MMP2 MRPL21 MRPL34 MSH3 MTAP MTHFSD MTMR12 MTRF1L MUC1 MUC5B MYO9B N4BP2L1 NBPF10 NBPF12 NBPF26 NCOA1 NDUFA6 NFASC NFRKB NIBAN2 NIPSNAP1 NNT NPNT NRAS NSUN4 NT5C3B NUDT14 NUP43 OCEL1 OR7C1 P2RX4 PAIP1 PBX3 PCTP PDHB PEG10 PGGHG PKD2 PLCL2 PLD1 PLEKHH1 PLEKHS1 PNKD PNMA8A PNMA8B PNO1 POLR2J POLR2J2 POMC PPIL3 PPL PPM1K PPP1R12B PPP1R14C PPP2R5B PPP3R1 PPP5C PPT1 PRKAB1 PRKD2 PSMC1 PTHLH RAB3C RALB RANGAP1 RBPMS RCC1L REX1BD RIMKLA RMND1 RNF10 RNF213 RNH1 RPL12 RPL27 RPL9 RPS23 RRP7A S100B SACK1A SCAMP3 SDC1 SERHL2 SETD9 SF3B2 SFTPA2 SH3BGRL2 SHISA4 SIPA1 SIRAL2 SNRNP27 SPATA32 SPATC1L SPP1 SRSF9 ST13 STAT3 STC1 SYNE1 TACC2 TAF4B TARS1 TBCK TC2N TDRD9 TECR TFCP2L1 THBS3 TLR4 TLR6 TMEM229B TMEM230 TMEM9 TNS1 TOMM7 TOX3 TPBG TRIM38 TRIOBP TRIP6 TRPS1 TTC1 TTC38 TTC39C UBE2Q1 UPK3BL1 VTI1B WARS2 YWHAZ ZC3H7B ZDHHC6 ZMYND12 ZNF213 ZNF333 ZNF443 ZNF737
Column: mmc12.xlsx-ST13-Unnamed_1

Genes (51): B3GALNT1 B3GALT1 B3GALT2 B3GALT4 B3GALT5 B3GALT6 B3GNT2 B3GNT3 B3GNT4 B3GNT5 B3GNT6 B3GNT7 B3GNT8 B3GNT9 B4GALT1 B4GALT2 B4GALT3 B4GALT4 B4GALT5 B4GALT6 B4GALT7 FUT1 FUT2 FUT3 FUT4 FUT5 FUT6 FUT7 FUT8 FUT9 GCNT1 GCNT2 GCNT3 GCNT4 GCNT7 POFUT3 POFUT4 ST3GAL1 ST3GAL2 ST3GAL3 ST3GAL4 ST3GAL5 ST3GAL6 ST6GAL1 ST6GAL2 ST6GALNAC1 ST6GALNAC2 ST6GALNAC3 ST6GALNAC4 ST6GALNAC5 ST6GALNAC6
Column: mmc15.xlsx-ST17-Table_S17_Glycolsyltransferase_genes_with_milk_eQTLs_Related_to_Figure_3

Genes (40): B3GALT2 B3GALT5 B3GALT6 B3GNT2 B3GNT3 B3GNT4 B3GNT5 B3GNT7 B3GNT8 B3GNT9 B4GALT1 B4GALT2 B4GALT3 B4GALT4 B4GALT5 B4GALT6 B4GALT7 FUT2 FUT3 FUT4 FUT5 FUT6 FUT8 FUT9 GCNT1 GCNT3 POFUT3 POFUT4 ST3GAL1 ST3GAL2 ST3GAL3 ST3GAL4 ST3GAL5 ST3GAL6 ST6GAL1 ST6GALNAC2 ST6GALNAC3 ST6GALNAC4 ST6GALNAC5 ST6GALNAC6
Column: mmc15.xlsx-ST17-Unnamed_1

Genes (7): B3GNT3 B4GALT4 FUT2 GCNT3 POFUT3 ST6GAL1 ST6GALNAC3
Column: mmc16.xlsx-ST18-Table_S18_Associations_between_milk_eQTL_and_HMO_concentrations_Related_to_Figure_3; mmc16.xlsx-ST18-Unnamed_1

Genes (71): CBL CBLB CBLC CCND1 CCND2 CCND3 CISH CNTFR CREBBP CSF2RB CSF3R CTF1 GRB2 IFNAR1 IFNAR2 IFNGR1 IFNGR2 IL10RA IL10RB IL12RB2 IL13RA1 IL15RA IL19 IL20RA IL2RB IL2RG IL4R IL6R IL6ST IL7R IRF9 JAK1 JAK2 JAK3 LIF LIFR MYC OSM OSMR PIAS1 PIAS2 PIAS3 PIAS4 PIK3CA PIK3CB PIK3CD PIK3CG PIK3R1 PIK3R2 PIK3R3 PIK3R5 PIM1 PRLR PTPN11 PTPN6 SOCS1 SOCS2 SOCS3 SOCS4 SOCS5 SOCS7 SPRED1 SPRED2 SPRY1 SPRY2 STAM STAT1 STAT2 STAT4 STAT6 TYK2
Column: mmc19.xlsx-ST21-Unnamed_1

Paper: PMC11602576 (part 2 of 2)
